Gene lists read by software from the paper's tables and supplementary files (Rummagene). Names were converted to human gene symbols, whatever the organism studied; row order is not kept.

Genes (1074): ATP6V0D2, CASP8, EGLN1, IGF1R, FGF5, COL1A2, NOS3, BTC, ITGB2, ITGA1, MED12, BCAR1, RCHY1, ICAM1, MAGI1, GABRG1, CRKL, AP2A1, RAB5B, MMP2, SYNGAP1, HMGCR, MAPK10, PFKP, CCND2, PRICKLE2, AKT3, PIK3CA, SRF, TNF, ULK3, DLG4, RICTOR, PTGER3, MED24, SERPINE1, ILK, PI4KA, EGF, TRAF6, GDF9, BDNF, BMPR1A, RAPGEF5, INPP5K, PLCB4, TFRC, NFKB1, PPARG, LEPR, SLC16A2, SESN1, ARRB1, CRTC2, PPP2R2C, YWHAH, F2R, CCL20, RAB3A, RELA, MAP2K6, RAP1B, RASA3, CAB39L, VANGL2, AGRN, RASGRF1, NOTCH3, EIF4EBP1, ARNT, SPP1, FKBP5, FRAT2, GRIA1, HSPB1, CD38, ANGPT4, SMO, PAK3, SKAP1, ITGA2B, TEAD3, PKN1, ITGB7, STIM2, SETD7, CLTA, FABP5, LIPE, PLAAT3, FZD9, CRY1, TCF7, WNT3A, PIK3R3, SKP2, ITGB4, CDC37, SRD5A3, GNAO1, NKD2, SIPA1, JAK1, E2F3, ATP2A2, MAP3K6, DGKD, CACNA1C, IL2RG, CSF3, STX1B, PPP2R5D, MRAS, EEF2, FOXO3, UGT1A6, PIP5K1C, SHC3, ANAPC5, GNA11, WNT5A, EDN1, STAT5B, HSD17B2, EREG, CCNE1, COL2A1, HHIP, GRIN2A, CDS1, SCNN1G, CREBBP, MET, IL7R, BCL2L1, SMAD6, DDB2, MED1, RXRB, FABP6, INHBC, RRAS, FZD7, CDC42, IFNE, SYNJ2, IL21R, EHHADH, PER2, E2F2, CDS2, TAF5, SORBS1, ORAI3, JUNB, TAF7, IL15RA, CDC23, NF2, RRAGC, PATJ, TFDP1, CCL2, PAK4, LYN, TIRAP, FKBP4, PLA2G4A, ATP6V0C, COL5A1, SLK, RRAGB, COL3A1, XIAP, CSNK1G1, BIRC3, FOSL1, GABBR1, TLR4, USP7, INHBB, OSMR, PRKCD, MED14, RASSF5, ANAPC11, MAPK14, INHBA, RGL2, DUSP4, GTF2F1, LPAR2, CBL, FLNA, GNB4, CCNA1, MAP3K12, COL4A1, OXTR, MAGI2, HSD17B1, ORAI2, CXCL3, SLC2A1, IL20, TAF11, FADD, RPS6KB1, SNAP25, DKK1, WWTR1, RAPGEF2, SLC2A4, ATP6V1H, PER1, PIAS1, PIP5K1A, NRG4, NGFR, CREB3L2, EIF4E, IFNB1, RRAGD, CAB39, IL1R2, SOCS6, TAF2, ZFYVE9, PDHB, ALOX5, PHLPP2, WWC1, SLC27A1, E2F5, GNG11, ATP6V1C1, PPP1CA, LAMA3, IL6R, COL27A1, ABL1, LHB, NCOR1, BMPR1B, ADRA1D, PLA2G4C, ITPR2, LAMB3, TLR2, PARD6A, TCF7L2, ATP6V0B, CALML5, AKR1C3, STAT6, FYB1, CPT2, DLG2, ADCY9, LTBP1, FGFR2, PHKB, IL20RB, CACNG4, ACAA1, AKT1S1, NPAS2, TEAD2, ATF2, CSNK1A1, CFLAR, BCL2L11, PPP2R2B, FZD10, ATM, GLI2, CASP7, CACNA1S, ITGA5, FBXO43, MED16, AP2S1, VASP, GLI3, IL11, NTRK2, DNM3, ACSL4, CDC25C, PPP2R1B, TNFAIP3, BCL3, RGL1, HSP90B1, TAOK3, RASA2, GK, LPAR6, ITGB1, GTF2H1, LAMA4, RAF1, NFKBIE, GABRP, STAT1, MAPK3, STAT4, MAPK1, NRG1, ADRA1A, PIK3CB, STAT3, CDC45, SKP1, AP2A2, RAC1, HBEGF, PDHA1, SLC8A1, DGKI, TAF15, AKR1C1, FBXL3, GNAI2, ATP2B4, ETS1, THEM4, MAGI3, ANAPC1, NFATC3, ITCH, PKN2, COL4A6, LAMA2, ACOX3, GRB2, CXCL2, PITX2, NOD2, STK11, LIFR, SP1, NOTCH4, SOCS1, SNAI2, ACSL1, STAG1, FZD5, SREBF1, PPP3CB, ELOB, GTF2F2, TRAF1, IL15, RPS6KB2, WNT7B, TRADD, HK1, ACSL5, PLCG2, TCF7L1, P2RY1, MAPK8IP3, GLI1, TAF4B, TAF5L, MCM7, PRKX, ORC2, PLCD1, TGFBR2, FGFR3, ATP6V1A, PTEN, EGFR, WNT5B, TNNC2, NFATC2, TAF1, PTCH1, PGAM5, VEGFA, SMAD1, HSD17B7, SLC27A2, PDGFC, MAPT, CHEK2, NGF, LPAR1, FRAT1, ITGA7, JAK3, FADS2, ATP6V0D1, GRPR, CDC20, COL4A4, FOXO4, TEC, SDC4, TP53, GTF2H2, STXBP1, LBP, P2RX6, KCNB1, DUSP9, ATP2B1, CDKN2C, BIRC2, DVL2, P2RX4, GNA12, RCAN2, MYB, GHR, RHOA, PFKFB4, TBXA2R, ELAVL1, ATP6V0A4, S1PR1, SPRY1, CYBB, NCOA1, FYN, PRKAG1, FGF2, DIO1, CCNG1, SCRIB, VEGFC, PFKM, DNM2, CLTCL1, ATP6V1B1, RPS6, TAF6, ACACA, COL11A1, WEE1, STK3, TNC, THBS4, RRM2, CDC25A, MAP2K5, RAP1A, IRAK1, PLTP, INPP5J, RAPGEF6, IL2RB, MDM2, BMP8B, WNT6, PMAIP1, UBC, CD40, ACOX2, CTNNA1, GNAL, STAG2, ADCY6, ZMAT3, SLC27A6, CXCL10, PTAFR, TP53I3, WNT2B, FZR1, HSD11B1, IL13RA2, CDC16, GNAS, PDGFA, FASN, CACNA2D1, NCOA2, MCL1, SMAD2, SMURF1, PHKG2, ID3, MAD2L1, GABRG2, SLC16A10, MAPK8IP2, STAM, TGFB2, STRADB, ABL2, PRKACB, COL1A1, BBC3, PLK1, PGK1, STEAP3, MAP3K1, SPHK2, PLA2G6, PTK2B, NFKB2, VDR, PLA2G4B, TCIRG1, RAG1, THBS2, CREB3L1, BRAP, MECOM, GAPDH, MAP2K2, AGAP2, PLCE1, RAPGEF1, SCD5, FZD1, WNT3, KL, CCNB2, CSF1, IL13RA1, PIAS4, VAV2, HSD17B8, FGFR4, PIK3C2A, ACTB, ULK2, TP73, ELK1, PIK3C2G, PLCB1, CUL1, AR, SIPA1L3, PHLPP1, ARAP3, ATP6V1E1, ACACB, RB1, SOCS7, PTTG1, PPP1CB, BRCA1, ATP6V0E2, CREB1, SMAD5, ANGPTL4, PRKACA, HK2, PIP4K2A, IMPA2, EIF4B, DNM1, ID2, SCD, INHBE, SFN, TBL1X, JAK2, MALT1, FZD8, BCL10, TNFSF11, CDC6, GABBR2, WNT16, SULT2B1, GTF2H2C, CPT1C, ECSIT, PLAU, PFKFB2, CRK, ACSBG2, RPS6KA3, CCND1, GTF2H4, MAP2K7, CXCL12, RUVBL1, LEF1, DUSP3, IL22RA1, CAMK2A, VDAC3, RAD21, CREB5, PIP4K2C, TAOK2, RORC, CD8A, PDGFB, FBXW11, PTPN11, FLNB, CD3E, PAK6, YWHAE, MYLK, ACVR1, DAXX, CSF1R, RASAL2, SENP2, RAB5A, AMOT, PIP4K2B, ATP1B1, LAMA1, OLR1, YAP1, MAP3K2, TAB2, PARD6B, FGF18, YWHAB, MED4, CACNG8, RAP1GAP, PFKFB3, CXCL1, CLTC, RALB, ITGAV, DRD2, PDGFRB, SLC25A5, SOX2, PLA2G4E, PPP2R5B, TBC1D4, MAD1L1, CHEK1, SMC1A, MOB1A, KIT, PPM1D, VDAC1, THBS3, MMP9, BMPR2, MAP4K2, TAOK1, VANGL1, RPS6KA2, CYP11A1, HOMER2, PIK3C2B, PPARD, DNM1L, SLC9A1, CPT1B, CFTR, BID, NSF, PRLR, ATP6V0A2, IL18R1, IL20RA, CACNB4, SLC27A5, RORA, CACNG7, CCNH, ZFYVE16, STX3, PPP2CB, AKT2, CSF2, ATG12, ERC1, SESN2, DUSP5, ARRB2, ATF4, ATP1A1, RYR1, IGFBP3, PTGFR, CACNA2D3, PLD2, BPNT2, HDAC2, TAB3, CD82, PLK4, PI4KB, BUB1B, MCM4, TNFRSF11A, PDGFD, CXCL8, DUSP10, GABRA2, MYD88, TAF9B, CAMKK2, RASAL1, COL5A3, NKD1, ITPR3, CAMK4, TNFRSF1A, INPP4B, CISH, KAT2B, ADORA2B, PPP1CC, MTOR, MYC, LCK, RASSF6, MLST8, HSD11B2, ULK1, VDAC2, TYK2, CAMK2B, INSR, DAAM2, TAF1L, MGLL, NOTCH1, STAM2, AXIN2, EI24, SMAD9, CCNB1, CSNK1G2, PPP3CA, MCM5, PLA2G12A, CYP2J2, MYLK4, COL5A2, HSD17B12, SMURF2, LAMC1, PTPRR, PLA2G2A, EPHA2, CPLX1, CPT1A, BHLHE41, GP1BA, PLCG1, DBF4, DCN, TBC1D1, CD44, NRG2, GUCY1A1, GTSE1, INPP1, FGF13, TEAD1, GNB5, MTM1, PRKAG2, NR1D1, APAF1, UNC13A, STAG3, IMPA1, LAMTOR3, SPRY4, ME1, MEF2C, SIN3A, BAMBI, WNT7A, TICAM1, PLCB3, DBI, ADCY7, SGO1, PKN3, KITLG, DLG1, RPS6KA1, TNXB, MCM3, ERCC3, SLC27A4, TBK1, PPP3R1, OCRL, TIAM1, FPR1, PRKD2, CTNNBIP1, SMC3, TAF9, HTR7, PLCD3, BMAL1, PDK1, RIPK1, GYS1, COL6A3, ERCC2, RAC2, ANAPC10, IL1B, SPHK1, DUSP2, CDC27, AKR1D1, PRKCQ, TLN2, SIRT1, IL1A, DAG1, PTGS2, ADRB1, MOB1B, MED13L, LDLR, CDC26, SPRED1, GP5, FOXO1, NCK2, SERPINB5, CCNE2, RBL1, CDC14A, TAF8, MAPKAPK3, IL24, NOG, CHUK, PPP2R1A, IPPK, CYP1B1, SPRED2, MAP2K1, CAMK2D, GAS1, TGFB1, STS, HMMR, ESPL1, INPP5D, HRH1, AP2B1, THRB, PIK3CD, IL1R1, STAT2, TBP, IFNGR1, PCNA, TAF10, CACNA2D4, EPOR, IL6ST, ITGA3, HSD17B6, SOD2, DUSP8, EFNA5, ITGA10, CNTF, PRKAB2, BMP2, CLCF1, SPRED3, CAMKK1, NF1, LPAR4, STAT5A, CCND3, TFDP2, CDC14B, INPPL1, CDKN1C, CALB1, CPEB1, NFKBIB, PRKAA2, WTIP, APC2, SFRP1, BAG4, CASP3, CHRM3, ETS2, BRAF, GABRR2, RAB23, TAS2R5, PRKCA, ESR1, ROCK2, IFNGR2, GAB2, TAF3, CDH1, GTF2I, PPARA, GPC4, BAX, CD47, TRAF2, GYS2, DGKG, HSPG2, IFNAR2, PIK3AP1, PORCN, ADRB2, SMC1B, FOXO6, RPTOR, ID4, GADD45B, NRAS, FZD6, PPP2CA, GUCY1A2, SLC18A2, ATP1B3, PARP1, ORC5, COL6A1, CLOCK, DAGLA, NTF3, EIF4E2, PERP, BCL2A1, PRICKLE1, SCP2, LPAR3, EP300, BNIP3, ORC1, RALBP1, ADRA1B, RGS14, CAT, PRKCE, THRA, PPM1B, SOCS5, ATP6V1E2, CCL5, CTBP1, CDK6, WNT9A, RELB, FGFR1, RXRA, IL23A, ITGA2, CUL2, MAPK8IP1, KSR1, ITGA11, CCN2, HDAC3, IL6, RAC3, CYP1A1, FZD4, ANAPC2, GTF2IRD1, BCL6, GNG10, AVPR1A, INPP5A, MMP7, TP53BP2, GNG4, MAP2K3, ADCYAP1R1, COL6A2, ITGA4, HDAC1, SIAH1, NAPA, STX2, ITGB8, IL12A, COMP, DDIT4, IKBKG, TBPL1, MCM2, MAPKAPK2, MCM6, IL7, UNC13B, CEBPB, PAK2, TSC2, GSK3B, FN1, TEAD4, MAP4K1, CLTB, RAB8A, GABRA3, WNT10B, ADIPOR2, ERBB2, CTNNB1, CACNB3, SESN3, INPP5B, GRIN2D, SPRY2, PPP2R3A, MAPK11, MAP4K4, IL12RB2, CDKN1B, SIPA1L2, CARD11, PXN, IRS1, IFNAR1, MLKL, CTNND1, HSPA1L, FGF1, HSP90AB1, LATS2, CACNA1I, PRKAB1, TH, GNAI3, CSNK2A2, CBLC, DUSP1, PFN4, CCNA2, SCNN1A, ARAF, TAF13, STK4, FZD2, HTR2C, ACVR1C, LPAR5, STK36, PTK2, FAAH, CDK7, MAP3K11, IRF1, MKNK2, SYNJ1, CACYBP, E2F1, LAMC2, CACNA1B, PRKAA1, GNA15, FLNC, SHISA5, NLK, ACOX1, LRP6, ZBTB17, ALDOA, STIM1, SMAD7, MAPK7
Column: 41598_2017_19010_MOESM14_ESM.xlsx-LN1_vs_LN2-Unnamed_222
Caption: of each CoGE related to each 8 + 2 hallmarks. See also Supplementary Tables **7A**  Supplementary table 7A

Genes (775): LBP, PORCN, MAP2K3, STAT1, CAT, CDH1, RPS6KB2, CSF1R, RGL1, NKD2, PTPN11, CCND2, TBK1, TLN2, TEAD1, NOTCH4, SHC3, ULK1, PRKAB1, FGF2, MAP4K1, TFDP1, TRAF2, CD8A, EREG, LRP6, PRKACB, IPPK, GLI2, GAPDH, IKBKG, FOXO1, DLG4, DUSP9, STAT3, PRKAG2, CDC14A, PLD2, FGF18, SLC16A2, TIMP1, PRKAA2, MAP3K12, E2F5, SMC3, DKK1, SKP2, TRIP10, INPP5D, DUSP8, E2F1, CCR7, MAPK10, MAGI2, BRAP, RAP1GAP, CTBP1, BUB1B, TIAM1, NOX1, NOS3, SCD5, CRK, CCL22, LATS2, SMC1A, PLCD1, CACYBP, EIF4E2, DNM1L, PRKD2, WWTR1, MYD88, SMC1B, PLTP, PIP4K2A, CHEK1, CUL2, ATF4, PARD6A, MED4, PXN, WNT9A, EIF4E, CDC26, PLAAT3, EIF4B, AGAP2, SIPA1, PAK3, CCNA2, GNAI3, ACACA, RASSF5, PLAU, PIK3CA, MAPK7, YWHAH, RAF1, GNAI2, IL15, MED16, RAG1, SNAI2, STAG2, NOTCH3, MAP3K11, CDK7, BMP8B, CXCL2, DUSP4, TEAD3, SENP2, ATP1B3, RELA, RAB5B, NRG2, FLNB, ATF2, PLCD3, SREBF1, PLCB1, TFDP2, RAB5A, ABL1, GNG4, ATP1A1, VASP, CREB3L1, ATG12, ITGB2, IMPA1, PDE3B, MED24, HTR7, PIAS4, TGFB2, RASGRF1, RASAL1, PPARG, MED12, TEAD4, MKNK2, NF2, CCND3, TCF7L2, TF, CDC16, WNT5A, PGK1, ORC2, RASA2, PIP4K2B, LPAR3, THRA, CDC25C, GSK3B, RPS6KA2, SMAD1, GNG10, FABP5, EHHADH, RXRB, TP53, TIRAP, BAG4, MCM6, CDC20, MTM1, IL1B, CREB5, PHKG2, GRK5, HBEGF, MCM3, MCM5, MLST8, ECSIT, RELB, PPP2R2C, CBL, ADCY9, EFNA5, GNB4, BCL2L1, PLCG2, CCNH, CCL26, ENO2, MAPT, RAC3, DVL2, NFATC2, FYB1, FZD8, CASP8, MOB1A, MAP2K7, PCNA, RUVBL1, LPAR1, DAAM2, CPT1B, FZD1, MAPKAPK3, PIP5K1A, PPP2CA, MYC, SLC27A5, CDC42, GADD45B, NRG4, RHOA, FGFR3, ALDOA, RGS14, RHOQ, ACOX3, CTNNB1, ARAF, ULK2, MRAS, SOCS5, CACNG7, CDS1, OLR1, GABBR2, PPP2R1B, PPP1CC, PPARD, NFATC3, HDAC3, LPAR2, ID2, NKD1, RASAL2, CACNB4, CD40, WNT7A, KSR1, VEGFA, LAMTOR3, SOX2, SLC2A1, GABBR1, ARNT, RPS6KA3, DGKG, MAP3K1, TBC1D4, BCL2L11, MAPK1, CDC23, MET, CPT2, STK11, SYNJ2, PLA2G4A, CACNG8, MMP2, RAP1B, DBF4, TNFRSF11A, PRKAB2, PRKACA, ITGAV, FRAT1, TLR4, FASN, CDC27, MAGI1, CALML5, BCAR1, PRKAR2B, PDK1, IRS1, BCL10, DGKD, SKAP1, RPS6, NGFR, ARAP3, BPNT2, PFKFB4, MECOM, YAP1, CXCR1, TGFBR2, PPP3CA, CDC14B, KITLG, RAC2, MAD2L1, ANGPTL4, IL6, SOCS6, WWC1, SMAD7, CDS2, CCNE1, HSP90B1, SIPA1L2, MAPK8IP1, PLA2G2A, LCK, SFN, ANAPC1, FGFR2, PFKFB3, PHKB, WNT16, STAT2, RRAS, PPP3CB, CASP3, PRLR, PDGFD, AKT2, STK3, NOD2, CCNB2, PIK3CD, TBL1X, CAB39, FBXW11, RAPGEF2, MED14, SIRT1, MAP2K2, GAB2, CAMK2B, CAMK2A, CAMK2D, GNA12, RPS6KB1, S1PR1, MLKL, FZD2, PIK3CB, ACOX2, EDN1, INSR, IGF1R, MAP3K6, CYBB, IRF1, ETS1, HK1, ACAA1, PLK4, PLCG1, YWHAB, RXRA, NF1, CCL2, PDGFRB, NOTCH1, BCL3, P2RY1, ILK, CREB3L2, MAGI3, AKT1S1, BIRC2, CXCL1, TCF7, CCND1, CPT1A, VEGFC, INPP4B, LYN, ATP1B1, MAPK14, PLA2G12A, DUSP10, CDKN2C, DBI, SMAD2, SLC16A10, PIK3C2A, PPP1R3B, FABP6, PTPN1, ESPL1, RALB, FZR1, CFLAR, TAOK1, WNT3A, CARD11, SLC27A2, IL18R1, NLK, ROCK2, CRKL, PDGFB, SOCS1, PPARA, WNT7B, PRKAR1B, GRIN2A, PRKCA, KIT, ULK3, CCNA1, CPT1C, INPP5A, PIP4K2C, BMP2, PLK1, CDC6, PAK6, CUL1, CDC25A, SKP1, FLNA, NCK2, CTNND1, WNT3, PPM1B, PTEN, CACNB3, NCOA1, TAOK3, CSF1, TRAF6, DUSP3, PLCB3, EPHA2, CTNNA1, CXCL12, FADS2, NRAS, ADCY6, PRICKLE2, FOXO4, DLG2, MAP4K4, FZD4, CACNA2D3, MAPKAPK2, GNG11, CXCL8, TNF, SLC27A6, NFKBIE, PREX1, STAT5B, GYS2, IMPA2, TICAM1, CSNK2A2, PARP1, FOXO3, SLC27A1, IL7R, ITPR3, PIK3C2B, GRB2, ERC1, FZD7, FGFR4, AKT3, ETS2, BCL6, IFNGR2, BNIP3, CDK6, TRAF1, CCNE2, RBL1, AMOT, HSP90AB1, CHEK2, NFKB2, RIPK1, CCN2, PATJ, HOMER2, CCR10, INPP5B, FKBP4, PLCE1, PIK3C2G, PPP1R3F, WNT6, SOCS7, ITCH, SLC2A4, EP300, SP1, XIAP, MAP3K2, PTK2, TEC, SIAH1, CREBBP, DUSP1, JAK3, TFRC, PPP2R2B, PAK4, PLA2G4C, ACTB, DDIT4, ADORA2B, CSNK1A1, RRAGD, WNT10B, RAPGEF5, SCP2, USP7, STAG1, RAPGEF1, ADCY7, ITGB1, NCOA2, BAMBI, NFKB1, TH, MCM4, CXCL11, MAPK8IP2, JUNB, PLA2G6, EXOC7, IL1R1, RB1, ACSBG2, ARRB2, MDM2, MMP9, BRAF, APC2, AXIN2, TCF7L1, PTGS2, SRF, SLC9A1, PRKAA1, FADD, IFNGR1, CACNG4, HSPA1L, PIP5K1C, ELOB, CTNNBIP1, IL6R, F2R, RAC1, STK4, SIPA1L3, SYNJ1, RPTOR, HSPB1, FKBP5, ME1, DUSP2, HK2, FGF1, GNAO1, DLG1, TP73, WNT5B, IRAK1, WTIP, THRB, SCRIB, ACSL5, PFN4, MAD1L1, ESR1, ABL2, EGF, RICTOR, PRKCQ, VAV2, FLOT2, PPP2CB, BDNF, E2F3, CCNB1, BMPR1B, CAB39L, CASP7, GRK6, KAT2B, MAP2K6, MAP4K2, NTF3, CDC45, INPP5J, FOSL1, TNFAIP3, ACSL1, BMPR1A, GK, FGF5, TAB2, RCAN2, MAP2K5, PLCB4, VANGL1, ATP2A2, PPP1R3C, PRKCE, VANGL2, INPP5K, CACNA1B, GYS1, LPAR4, TEAD2, MCM2, SLC27A4, MAPK11, DAXX, CXCL3, ANAPC11, PFKP, SPHK1, BCL2A1, FGFR1, CCL20, SIN3A, PPP2R1A, ARRB1, ACSL4, INPP1, MAP2K1, IL1A, HDAC2, ATM, PPP1CB, PAK2, FOXO6, MALT1, DIO1, LHB, ANAPC5, ACOX1, PRKAR2A, JAK2, FZD6, ANAPC10, UBC, WNT2B, RAP1A, ITPR2, ORC5, MAPK3, CEBPB, GRK7, DUSP5, RGL2, MED13L, PIK3R3, ELK1, EGLN1, MED1, PPP1CA, RASA3, RASSF6, CCL27, CD3E, YWHAE, FZD5, PTPRR, ZBTB17, PI4KA, PRKX, SCD, MCM7, PRKAR1A, RALBP1, CACNA2D4, LIPE, SETD7, IL1R2, CACNA1S, GRK3, PFKFB2, MEF2C, E2F2, FYN, FRAT2, PLA2G4E, HMOX1, CACNA2D1, MOB1B, TAOK2, CACNA1C, SOD2, CXCL10, FGF13, CHUK, HDAC1, CX3CR1, TNFRSF1A, EGLN2, GNAS, LEF1, CSF2, BIRC3, CBLC, NTRK2, PTTG1, FPR1, ACACB, BMPR2, ANAPC2, MAPK8IP3, PGAM5, DRD2, PRKCD, MTOR, SYNGAP1, PDGFA, TGFB1, EIF4EBP1, SORBS1, DGKI, ANGPT4, TSC2, CISH, RRAGC, PRKAG1, STAT5A, SFRP1, WEE1, PPP3R1, PTK2B, CDKN1C, NGF, PDGFC, PI4KB, RAD21, GNB5, RAPGEF6, PLA2G4B, GPC4, FZD10, PDHB, BTC, CACNA1I, PRICKLE1, SPHK2, PARD6B, BBC3, TAB3, SERPINE1, CXCL9, LPAR5, OCRL, NCOR1, NFKBIB, ORC1, TNFSF11, RPS6KA1, NRG1, EGFR, ERBB2, RRAGB, FLNC, ITGA2B, CREB1, FZD9, INPPL1, TRADD, CCL5, PYGB, PDHA1, MMP7, CDKN1B, ICAM1, TP53BP2
Column: 41598_2017_19010_MOESM14_ESM.xlsx-LN1_vs_LN2-Unnamed_224
Caption: of each CoGE related to each 8 + 2 hallmarks. See also Supplementary Tables **7A**  Supplementary table 7A

Genes (1019): CUL1, MAOB, PTEN, IL7R, FMO5, SHISA5, PRKAA2, PIK3CA, POLA2, ATM, CXCL11, PPP2R5D, ORC5, TPMT, ATG4B, TLR4, DPYS, CCNB2, SRM, BRCA1, ITCH, NOTCH1, JAM2, PCBP1, ABL1, PIK3AP1, NECTIN2, CAPN1, OCRL, POLR3E, LSM2, DIO1, THOC2, MPG, SH2B3, GRB2, ARRB2, ESPL1, FOXO4, PREX1, TF, HNRNPA1L2, SMG7, BID, TNF, UBE2G2, WNT6, PGK1, ERCC1, GSK3B, ABCG2, PARD6B, SYNJ1, CBLC, U2SURP, FZD4, PFKFB3, PRKX, ABCC10, PAK2, STEAP3, FZD6, ALYREF, UPF3B, AQR, NOTCH3, UBE2S, DHX15, CDS1, CD22, CSF1, TGFB1, SOX2, PIK3CB, MYD88, PDCD1LG2, CISH, CUL4B, APC2, RAD21, CDH2, SRSF1, SKP1, MTOR, PPP2R3A, ABCA12, TFDP1, CDC34, PPP2CB, RBM22, PPIE, EGLN2, RELA, NAA38, ARRB1, VCAN, CDC14A, AOX1, PPP3R1, CASP1, CUL7, MCM5, CDC14B, PLA2G4C, STAT2, FZD5, DDX23, MAP2K3, PPP2R2B, CARD6, CCL27, WNT2B, DPYD, BRCA2, CCL2, DGKG, ABCC1, NECTIN3, UBA7, GSTO2, CCNH, ALDH3A1, XRCC1, RIPK1, TEAD4, PPP2R2C, CXCL9, UBE2D2, UBE2G1, CDS2, CLDN9, DAPP1, CDC5L, TXNL4A, THRA, POLR2F, PIP5K1A, POLE, TRIM37, RRM2, TIMP1, IL6R, MTM1, LEF1, ABCD1, CDC40, CREB5, FZD2, ABCA5, RPS6KB1, ODC1, ITGAV, UPP1, NLGN4Y, PERP, GRK7, CREB1, IRAK3, PATJ, JAK2, TNFSF11, HERC4, U2AF2, DHX38, CREBBP, CADM3, FADD, CDC23, SLC2A1, ANGPT4, UPF2, SESN3, ICAM2, PIP4K2C, SF3A3, GTF2H2, INPP4B, PRKCQ, MAP2K7, CLDN23, CRK, UBA1, VEGFA, SMURF1, MAPK3, CAMK2B, ATG12, ICAM1, BCL3, ABCC4, CDH15, SOD2, RHOA, SLC16A2, USP7, UBOX5, PLA2G4B, RAP1B, PABPC3, CAMK4, CCR7, IMPDH2, PFKFB4, PIP5K1C, EIF4EBP1, GNB5, MDM2, FZD9, ABCC9, CCND1, FIP1L1, ULK2, BIRC2, MALT1, UBE4B, CNTN1, PYM1, CHUK, CCND3, BUD31, PPIL2, TRA2A, CDKN1C, OCLN, INPP5B, CDC25A, TNFAIP3, GCLC, XRCC6, UNG, ITPR3, SESN2, SF3B1, IL15, CARD11, RCAN2, HLA-DMA, SMC3, GNG10, PXN, POLM, SERPINB5, FBXW7, HLA-A, NHLRC1, PPIL1, TREX1, RPS6KA3, WWP1, GAPDH, IRF1, ATF4, SIAH1, SYMPK, DVL2, TP73, PLA2G4A, HMOX1, CTNNB1, PRKAB2, STK3, TBC1D4, CARD8, PTGS2, NRXN2, TBK1, MAPK11, NEO1, EIF4E, CPSF1, ZMAT2, GLG1, PRPF38A, STK4, PIK3CD, NTRK2, DET1, STAT1, DHX8, YWHAH, IRAK2, CTNNBL1, AKT3, KEAP1, BUB1B, CCNA2, MKNK2, WWC1, UBE2Q2, SNRNP200, YWHAB, PTPRM, MCM3, PRKAG1, SETD7, ATP1B1, E2F3, BMP8B, ATG4A, IL1A, ERCC5, PPP2R1B, PLCG1, CXCL1, GPX8, BDNF, DLG4, SRSF6, MAPK1, PRKAR1B, WNT5B, GCLM, WDR33, CD274, PRKACA, UBE2Q1, TIAM1, GRK6, CDC6, PLAU, BRAF, RHOBTB1, ANAPC2, MCM2, HLA-DOB, NCOA2, SNAI2, CFLAR, POLR3C, PDK1, PPP1CC, PRDM4, RBL1, RNMT, PRPF31, ITPR2, BEX3, ERC1, PLCG2, IRF3, TDG, NRCAM, GNAI2, HLA-C, UCK2, PPP3CA, ULK1, POLR3H, SLC16A10, ERCC8, HERC3, SIN3A, CRKL, CD81, GSR, FYN, ADCY7, ID2, KLHL13, SHC3, UBA2, TFRC, INPP1, GSTM4, PELO, MID1, PPM1D, THOC3, CALML5, SLC9A1, TOP3B, E2F5, SMAD1, PABPC1L, NFKBIE, IRF7, CAPN2, TP53, CLDN3, EGFR, PDHB, MLKL, TNFRSF11A, MED12, PGAM5, CCN2, AKT2, SRSF3, UBA6, SDC3, PPP2R1A, SERPINE1, UBE2W, PUF60, ADH5, PSEN2, DDB1, PLCB3, STK11, RCHY1, RASSF6, SNRPD1, STAT5A, BAX, CDC16, NOX1, PCNA, CCNE2, DNM1L, IFITM1, PTTG1, CYBB, BMPR1A, TGFBR2, MAP2K5, NCOA1, GSPT1, YWHAE, MAPK14, BMPR2, SNRNP27, SKP2, NCBP1, PIK3R3, RBM8A, NAT1, CREB3L1, BAG4, IMPA1, MCM7, EGLN1, HSP90B1, NEDD4, MAOA, PABPC4L, CAMK2D, LBP, PTK2B, TRIM32, PIK3C2G, RPA1, SRSF9, BCL2L11, FZD10, SLC2A4, DBF4, DGKI, STAT3, HLA-DQB1, HLA-DRB1, CTNNA1, ATG7, GAB2, TICAM1, RB1, WNT3, IRAK1, CPSF4, TEAD3, CCNE1, SNRPE, PPP2R5B, PAK4, GSTP1, INPP5D, CDK6, POLR2E, RFC4, PRPF6, EGF, HDAC2, HK2, GNAI3, CXCL3, LAP3, MED4, CETN2, NECTIN1, STAT5B, CES2, CDC26, UBE2D4, MSH3, RHOBTB2, HSPA1L, CDC25C, UBE2L6, RFK, TCF7, MAP2K2, WWTR1, ITGB1, ADCY9, S1PR1, PABPC1, GTF2H1, SELPLG, FOXO1, ANAPC5, IL15RA, POLR3G, RPA4, SMG5, AIFM1, MAP2K1, CEBPB, POLR3B, PLK4, PRKCE, LHB, SNU13, CD72, ABCA2, VTCN1, PRPF8, HUWE1, UBE2L3, PI4KB, LCK, FRS2, HDAC1, INPP5K, HOMER2, GSTA4, CFTR, MAPK10, LYN, ATG13, HNRNPA3, GTSE1, HLA-DPB1, THOC1, CD8A, NOS3, NUDT21, EDN1, DFFB, SPN, RPS6KA2, ABCA1, RPS6KA1, ATG4D, NTHL1, WBP11, CASP6, MPZ, NLGN3, GPX3, DHX16, ARNT, SOCS1, POLR1C, IFNB1, NCAM2, CCL26, LIG1, SUGT1, MMP9, RFC1, IL1RAP, CSF2, POLR2H, PML, CASP3, CCNB1, BCL2L1, BCL6, PIAS1, XAB2, TCF7L2, WNT7B, TCERG1, MAP3K1, PRKCA, ABCG1, ULK3, PIP4K2A, AXIN2, CDC42, WTIP, ATP2A2, IKBKE, IL1R1, XRCC4, NOTCH4, RAF1, HNRNPK, TFDP2, SRSF2, MED16, HBS1L, MAG, SF3B3, G6PD, RPA3, CLP1, BMPR1B, IMPA2, UBE2D3, LIG4, RPS6KB2, BCL10, MAP2K6, JAM3, CASC3, ZMAT3, HSP90AB1, ACTB, FMO3, ABCB4, PFKP, ZBTB17, TEAD1, KLHL9, L1CAM, MSI2, WDR82, TRA2B, PRPF4, CBL, GLS, NLGN2, ACP3, CDK7, CSTF2, NLRP1, NCOR1, ERCC2, BNIP3, MAGI2, PRKAA1, CYP2S1, DDX42, ITGB2, PI4KA, ADCY6, WNT3A, ADH6, CPSF6, BBC3, TK1, PTPN11, LSM7, MSH2, BCL2A1, NCAM1, PLK1, SMURF2, GNG11, TP53BP2, HK1, SRSF7, TYMP, UBE2A, SIGLEC1, SNRPD3, ZNF274, GSS, FGF1, EP300, UGT1A6, IFNGR1, FOXO6, IRS1, FZD8, PAK3, PPP1CB, JAK3, CCL5, ARHGDIA, MED1, CR2, SFN, SDC4, CYP2F1, NFKBIB, TAB2, PRKAR2A, AGAP2, PRKCD, ORC1, CUL2, SMAD2, KAT2B, BCAR1, WNT7A, WNT9A, SESN1, CD99, RPS6, PARP4, RNASEH2C, HLA-B, CDC27, ABCB8, CDC45, HNRNPM, ABCB10, ALCAM, POLR3D, CAT, RAG1, NLRP3, ANAPC10, GRK3, STAG1, MED14, SRRM1, CARD9, BIRC6, ABCA7, TOP3A, RFC2, GGT7, EIF4E2, FLAD1, MYC, IPPK, PARP1, IGF1R, SIRT1, APAF1, AKR1C1, CXCL10, BLVRB, UBE3C, MAD1L1, SF3B2, SOCS6, SF3B5, CCR10, ABCB1, FZD7, HLA-DPA1, ATG4C, ATP1A1, MGST2, PRLR, CCNG1, SART1, CREB3L2, PMS2, PRKAB1, EME1, BMP2, ITGA4, IDH1, ERCC3, PGD, NTNG2, FBXW11, CYP1A1, TNFRSF1A, DLG2, CPSF7, SF3A1, IL18, ATG3, CDH1, ENO2, UBE4A, ACP5, JUNB, BIVM, NOD1, HLA-G, TEC, NTF3, ERBIN, DDX46, PRPF3, VAV2, MOB1A, CD86, INPP5A, SYVN1, GNG4, SMNDC1, NF2, DDX5, GSTM3, ARHGDIB, UBE2J1, CXCL2, RAD23A, HSD11B1, WNT10B, UBE2Z, NFATC2, CHEK2, PRKAR1A, CCND2, WNT16, PYCARD, RAC1, IMPDH1, IL1B, FZD1, CASP8, PLRG1, CCNA1, NEDD4L, RFC5, CD82, PLCE1, ATP1B3, NLK, LATS2, PIAS4, GADD45B, ITGB8, SCRIB, NXT1, CDKN1B, NOD2, GGT6, NRAS, CSNK2A2, GNB4, GGT5, STAG2, SMAD7, APEX2, CLDN1, STING1, PDHA1, PRKAG2, FMO4, SORT1, TP53I3, ITPA, ANAPC11, PAK6, GRK5, ENDOG, TIRAP, PIK3C2B, TRAF2, GLUD2, WWP2, MED24, PFKFB2, ROCK2, VEGFC, RXRB, ATG5, ARAF, ITGB7, TCF7L1, ORC2, SF3A2, ENPP1, CHEK1, MAD2L1, PABPC4, RRM1, PTK2, SOCS7, ETF1, WEE1, MED13L, SMC1B, EFTUD2, NEIL1, PLCB1, HLA-DRA, AMOT, CASP7, NGF, MCM6, ALDH3B2, UBE2N, ANPEP, CCL20, DLG1, PIK3C2A, SMC1A, AKR7A2, CDKN2C, GLUD1, BPNT2, NFKB1, CUL3, CNTNAP1, SDC2, NXT2, PPP3CB, POLL, TAB3, CYP1B1, UPF1, PIP4K2B, CLDN15, RELB, ATF2, TRADD, THRB, IL18R1, RAC3, HPRT1, POLR2L, CCL22, MAPK7, XIAP, ERBB2, XRCC5, SYNJ2, E2F2, KIDINS220, TSC2, IRAK4, NBN, SOCS5, CXCR1, SELL, NEIL2, RAD23B, ANAPC1, POLA1, CDC20, RNASEH2A, FZR1, YAP1, ALDOA, EIF4A3, PLCD3, CD3E, SF3B4, UBE2O, PABPC5, TEAD2, POLE3, F11R, PPP2CA, GUSB, ALDH1A3, ELOB, MLH1, CXCL8, DGKD, DAZAP1, GGT1, FEN1, INPPL1, PSTPIP1, SAE1, CXCL12, HDAC3, CADM1, RAPGEF1, CDA, CX3CR1, GGCT, ABCA4, RBMX, CSTF1, MSH6, MAPKAPK2, PARD6A, PLCD1, TRAF6, NCK2, ICAM3, TGFB2, CD40, UPF3A, PLCB4, RXRA, ESR1, RAC2, TRAF1, MAVS, MCM4, RAD50, PVR, GTF2H2C, TRIP12, BIRC7, POLD1, E2F1, ICOSLG, PLA2G4E, LSM4, TXNDC12, UBE3A, CAMK2A, MGRN1, PMAIP1, FOXO3, NFATC3, CHERP, CDH4, TH, UBE2K, DCLRE1C, DDB2, MOB1B, INSR, IL6, EI24, PRKAR2B, INPP5J, PPP1CA, IGFBP3, RAP1A, NEGR1, WNT5A, HMGB1, DHDH, HNRNPU, TNFRSF10A, IKBKG, IFNGR2, GLI2, PRKACB, SNRPB, POLD4, BIRC3, NKD1
Column: 41598_2017_19010_MOESM14_ESM.xlsx-LN1_vs_LN2-Unnamed_226
Caption: of each CoGE related to each 8 + 2 hallmarks. See also Supplementary Tables **7A**  Supplementary table 7A

Genes (664): SMAD7, GLI2, FGF1, AXIN2, PPP1CB, CCND3, AK4, TEAD4, WWTR1, CDC42, S1PR1, GTF2H2, ANAPC11, HSPB1, WNT10B, PAK6, CPT1A, FEN1, SMC3, SCRIB, ARAF, NFATC2, RHOA, PRKD2, PAPSS1, RGS14, RPA1, F2R, LPAR1, MET, ANGPTL4, MAP2K6, ORC2, DCK, ACSL5, SETD7, ACSL1, CA2, RAC3, TLN2, CA9, FYB1, FBXW11, NGF, PPARG, UPRT, SLC27A4, NCK2, STAG3, POLR3B, NME3, SPHK2, CAT, CPT2, MAP2K1, PLCB4, RAPGEF1, NF2, PDE4A, CAMK2D, CMPK2, PIK3CA, CCNH, NT5C, ACOX1, RASGRF1, MOB1A, FGF13, NME1, GLUD2, GTF2H1, FZD10, ANGPT4, PGLS, CYB5R3, CUL4B, MAP2K2, CCNA2, AK3, CREBBP, DLG4, SOX2, WNT9A, CMAS, CA12, CA3, RPTOR, CDC45, PTTG1, YWHAB, HK2, CALML5, PLA2G4C, PRKAA2, ITPA, RBL1, STK4, NME7, PCNA, EREG, POLA1, POLR2A, NRG4, SLC27A6, AKT3, CDK6, EHHADH, RAPGEF5, MRAS, MCM2, CAMK2B, NUDT16, POLE3, ACSL4, HBEGF, RGL1, PTPN11, FGF2, BRAF, GTF2H2C, POLR1B, ESPL1, LATS2, CHEK1, GMPPB, RASSF6, ABL2, CBL, TP73, CDK7, CDKN1B, RAB5A, BBC3, SMAD1, POLR1E, POLR3H, ATG12, TEAD1, RENBP, ELK1, AK2, RASAL2, G6PD, BCL6, PRKAG2, WEE1, DBI, PPP3CA, FZD5, RAP1B, TFDP1, PPP2R5D, SHC3, SOD2, CPEB1, CCND2, TSC2, TCF7, GNE, POLR2L, PRKAB2, XRCC6, PAPSS2, RXRA, PFAS, MAD1L1, RFC4, GNG4, GRB2, RALB, MAPKAPK3, NPL, PLA2G4E, MCM4, BMPR2, PLAAT3, USP7, RPS6KA3, CDC25A, GUCY1A2, BMPR1A, SIPA1, BMP8B, MCM5, STK3, GUCY2C, IL6, GLUL, ACTB, IL7R, SCD, PLK4, RPE, HK1, PGM2, PRKAA1, UAP1, STK11, FCSK, NT5C3A, UBC, ULK3, FZR1, TGFB1, RAC2, DPYS, ANAPC10, GUCY1A1, PPP1CA, POLR1A, RASA2, PRKACB, SFN, DCLRE1C, BCL2L11, MAP2K7, IMPDH1, SMAD2, PDGFRB, ERCC2, PARD6A, HDDC3, CRKL, CSF1R, ADCY7, YAP1, PMM2, CTPS2, TGFBR2, CDC27, MCM6, TCF7L1, GMPPA, RAF1, APRT, PATJ, EP300, PDE8A, PPP2R1A, RB1, RAD23B, POLR2G, E2F3, E2F2, HDAC1, FZD1, PFKP, PGD, SORBS1, NOS3, CCND1, RASAL1, SIPA1L2, TNF, GAB2, ETS1, POLL, DHODH, PDE5A, PAK3, HEXB, GFPT2, SKP2, POLR3C, CAB39L, SYNGAP1, FGFR3, DERA, EGFR, TYMS, CCNB1, MAPK14, ITPR3, UCK2, CTNNB1, SCD5, PRKCA, GUCY2D, POLR3D, PRKACA, NRAS, PDGFA, POLD1, PPP2R1B, MAGI3, FGFR4, ERCC5, TGFB2, DBF4, HOMER2, PPARD, GMDS, RRAS, RFC5, PLA2G2A, RGL2, PLCG2, EIF4B, NTPCR, PARD6B, SMC1A, MYC, FZD8, RPS6KA2, ADCY6, BIRC2, RPS6KB2, FGFR1, PAK4, AGAP2, PDE7B, SLC27A1, RELA, H6PD, ERBB2, UGDH, PLA2G12A, BNIP3, WNT16, POLR3E, STAT5A, CMPK1, MAPK1, WNT6, PRPS2, CDC25C, PTK2, PIK3R3, RRAGB, BUB1B, CDC14A, TEAD2, YWHAH, BMP2, CPT1C, BCL2L1, XRCC5, STAT5B, STAG2, FOXO3, RICTOR, MTOR, RAB5B, NRG1, WNT5B, VEGFC, POLR2D, RPS6KA1, GPI, CCNA1, NGFR, NF1, TXNRD1, ERCC1, EPHA2, ARAP3, FGF18, PXN, RXRB, POLA2, PIK3CB, ALDOA, YWHAE, ENTPD4, RAPGEF6, PLTP, ACOX3, ORC1, STAG1, PDGFC, IGF1R, ID2, E2F1, GFPT1, PGM1, AMOT, ORC5, ME1, FBXO43, WNT3A, CCN2, CBLC, RAP1A, RPA4, MAD2L1, DVL2, POLR1H, RAC1, WNT7B, PLA2G4A, TBK1, NPR2, ENTPD8, PPP2R5B, PFN4, CDC26, MAPKAPK2, FOXO1, PFKM, CDA, PLD2, GK, RRM2, ANAPC2, POLR1F, PDE4B, ATM, PIK3CD, ADA, BRAP, FZD9, LIG1, FGFR2, IKBKG, SCP2, PTGS2, NUDT9, GNPDA1, APC2, ETS2, WTIP, PPP2CB, RNASEH2C, EIF4EBP1, CDC20, CDKN1C, CRK, RRAGD, CAB39, CDH1, AMPD3, AMPD2, UPP1, PPP1CC, DPYD, PLA2G4B, AKT2, VASP, RAG1, LPAR2, SGO1, MCM7, GLUD1, ULK1, POLR2F, WNT2B, PDE3B, NME1-NME2, FZD6, P2RY1, ACOX2, FPR1, VEGFA, DCTPP1, ATIC, CCNE1, FABP5, ITGB2, E2F5, TCF7L2, AKT1S1, LIG4, TIAM1, WNT5A, SIRT1, CSF1, NT5C2, PPARA, GMPR, CTNND1, RAD50, ZBTB17, MCM3, MAGI1, CDKN2C, HTR7, GFUS, EIF4E2, DLG2, RRM1, EFNA5, MAGI2, PLK1, NME4, CA5B, MAPK10, POLR2H, NAGK, ERCC3, PLCB1, CCNB2, PDGFB, UGP2, MOB1B, ANAPC1, CHEK2, LPAR5, CANT1, PAK2, POLM, PPP3CB, POLE, ITGA2B, PPP2R2B, MLST8, PLCB3, CTNNA1, VAV2, CDC16, EIF4E, FZD4, RAD23A, PAICS, SKP1, GNAI3, ILK, PRKAB1, TK1, SERPINE1, NME2, DDIT4, GNB4, KSR1, NUDT2, FOXO6, WNT7A, PTEN, GNAO1, CUL1, ACSBG2, ANAPC5, GADD45B, GART, CPT1B, RAD21, ENPP1, MAPK11, ITPR2, FOXO4, WWC1, RFC1, BCAR1, HDAC2, GNG11, LEF1, INSR, RAP1GAP, RALBP1, PPP2R2C, GRIN2A, CA8, IMPDH2, RPS6KB1, DRD2, ENTPD3, GSK3B, CAD, ABL1, EGF, BTC, UAP1L1, FGF5, GALK1, KIT, PKM, SNAI2, ADPRM, CETN2, RNASEH2A, TXNRD3, CDC23, ADORA2B, CCNE2, PRUNE1, POLD4, FABP6, TP53BP2, TP53, SIPA1L3, SLC27A5, ENTPD2, ADCY9, ENTPD1, POLR2B, PLA2G6, ERCC8, GNAI2, PLCE1, KITLG, RFC2, LPAR4, POLR2E, CYB5R1, GNAS, BMPR1B, NRG2, PDGFD, RRAGC, CA13, CHUK, ADSL, NUDT5, RASSF5, PRKAG1, IRS1, TFDP2, CDC14B, TEAD3, MAP2K3, MDM2, SPHK1, SLK, TALDO1, HPRT1, HEXA, DLG1, POLR1C, TYMP, BIVM, NANS, CAMK2A, RPA3, XRCC4, RASA3, ITGB1, NT5M, TKT, FZD7, AR, CDC6, SLC27A2, WNT3, FZD2, GALE, GNB5, DDB1, ACAA1, PPP3R1, ULK2, RPS6, POLR3G, AK5, PLCG1, CYB5R2, NLK, PRKX, MAPK3, PDE2A, GNG10, POLR2C, RAPGEF2, SKAP1, NT5E, STAT3, CTPS1, PGM3, SMC1B, FADS2, SLC2A4, NKD1, PPP2CA, LPAR3, OLR1, NFKB1
Column: 41598_2017_19010_MOESM14_ESM.xlsx-LN1_vs_LN2-Unnamed_228
Caption: of each CoGE related to each 8 + 2 hallmarks. See also Supplementary Tables **7A**  Supplementary table 7A

Paper: PMC5792437 (part 55 of 66)
